Paper: PMC8254945
Source: Rummagene, which extracts columns of genes from supplementary tables. Genes are given as human symbols even where the study used another organism, and not in the table's order.

Column: 12935_2021_2027_MOESM5_ESM.xlsx-Sheet1-Ferroptosis_and_iron-metabolism_related_genes
Caption: 14,142 lncRNAs were identified in the TCGA, and 1632 lncRNAs were identified in the GSE3774**5**  Additional file 5: Table S1. Ferroptosis and iron-metabolism related genes
Genes (282): ALOX15B, ISCU, AKR1C1, HRAS, SESN2, SNX4, DDIT4, GABARAPL1, MAPK8, PML, CHAC1, LURAP1L, LPIN1, GLRX3, TMBIM4, CP, RPL8, FANCD2, NF2, MAP1LC3C, ANGPTL7, ATP6V1G2, NFE2L2, NEDD8, HFE, SLC3A2, NOS2, CYBRD1, GABPB1, TP63, MIOX, ACO1, FADS2, TXNIP, CDKN2A, MAP1LC3A, PHKG2, GABARAPL2, ATF3, IFNG, PRDX6, HEPH, OTUB1, VLDLR, SETD1B, MT3, ATG13, SIRT1, PEBP1, SLC39A8, PCBP2, TRIB3, CEBPG, HSD17B11, PLIN2, ABCG2, BNIP3, BACH1, MT1G, EIF2AK4, SLC2A6, TLR4, PRNP, DRD5, TUBE1, ULK2, CA9, FTL, DNAJB6, VDAC2, TNFAIP3, AURKA, KEAP1, ATP5MC3, ZNF419, PANX1, PRDX1, EPAS1, AIFM2, DRD4, ENPP2, MYC, GPX2, OXSR1, SLC1A5, NQO1, ALOXE3, MAPK9, FH, ACSL1, LTF, HAVCR1, ANO6, ULK1, SLC2A14, CYBB, FTMT, SAT1, MYB, CISD2, SRXN1, DUOX1, UBC, NOX5, HERPUD1, PRKAA2, EGLN2, TP53, JDP2, GLS2, HILPDA, ATF4, ALOX12B, FBXW7, HMOX2, CXCL2, SELENOS, SAT2, GPX4, FBXL5, LCN2, ALOX15, PCK2, ABCC1, STEAP2, CUL1, SLC46A1, ALOX12, STEAP3, SLC2A1, AKR1C3, KLHL24, MAFG, SRI, AGPAT3, SKP1, KRAS, CAND1, NRAS, NCOA4, TFAP2C, VDAC3, SRC, TGFBR1, YWHAE, GCLM, MAPK1, ZFP69B, ALB, NOX3, SCP2, RB1, CDO1, BMAL1, EMC2, GCLC, HSF1, MCOLN1, ATG4D, SLC22A17, YY1AP1, UBB, HMOX1, G6PD, HELLS, MTDH, FLT3, MAP3K5, PLIN4, ACSL4, RELA, NOX1, ACSL3, AKR1C2, PCBP1, TFRC, IREB2, ATG3, TCIRG1, IDH1, ACSL5, NCF2, CDKN1A, TF, ARRDC3, CHMP6, CBS, ATG7, ATG16L1, DUOX2, WIPI2, ACVR1B, ACSL6, BAP1, PGD, EIF2S1, DDIT3, MTOR, ATM, VEGFA, SLC7A5, ACSF2, ASNS, CAV1, HBA1, MAPK3, HAMP, ATG5, EGFR, SLC1A4, MUC1, SOCS1, SCD, GSS, ZFP36, PIK3CA, SLC38A1, NNMT, STAT3, CD44, BID, HPX, GPT2, SLC7A11, MAP1LC3B, FTH1, IL6, TSC22D3, BRD4, MAPK14, PRKAA1, NGB, RPS27A, HSPB1, SLC2A3, GCH1, CAPG, CARS1, PSAT1, SP1, GOT1, LONP1, HSPA5, SLC39A14, PROM2, HIC1, NFS1, NOX4, XBP1, IL33, WIPI1, RRM2, RIPK1, DPP4, TXNRD1, LAMP2, SLC2A12, SQSTM1, HNF4A, PTGS2, BECN1, ALOX5, SLC2A8, HMGB1, JUN, CHMP5, SLC11A2, HIF1A, ZEB1, STMN1, UBA52, RGS4, FLVCR1, LPCAT3, MT2A, GDF15, CISD1, ELAVL1, DUSP1, CS, SLC40A1, TFR2
